Source: Rummagene, which extracts columns of genes from supplementary tables. Genes are given as human symbols even where the study used another organism, and not in the table's order.

Genes (1867): FGD3 UBR2 VOPP1 PRPF38B MECP2 ZNF831 RBL1 CHFR WAC TBL1XR1 CRTC1 USP9Y PI4K2B UBE2Z EXOC6 ZDHHC2 STRBP TRERF1 P2RY8 TAOK3 NGLY1 CDC42EP3 NUP210 RFX3 L3MBTL3 SARM1 TRAF5 INTS7 RFTN1 CEP120 RBM6 ARID3B MTMR9 EPHA4 MICU2 PHTF2 FBXO34 MDM4 RNF38 PTDSS1 RAD21 KLHL5 ADCY7 NCOA3 MALT1 TPK1 NHERF1 NELL2 RAB10 RECQL BTBD1 MYO9B GLYR1 CPEB4 RABGAP1L CAMK2D RPL36A SMIM7 SIPA1L3 PSME4 CD53 OGT RPL23A EPB41 BAZ1A EIF4G3 XRN2 TENT2 KLRG1 FAM222B CHMP3 SLC14A1 CCDC12 ZNF600 ZBTB43 NNT ADAM19 CD3G SGTB PSMA5 TFRC AGK ZNF827 LAT TRPV2 ZBTB40 GALNT7 ILF3 ADPGK PIK3CD CFLAR REL GATAD2B ATP9B GORASP2 ARFGEF1 PDCD10 PI4KA PARVG UBA3 PLCL2 CABIN1 NLRC3 SYNRG DIPK1A MBD2 DCAF1 PPP6R1 MCUB ARHGEF1 ZCCHC17 RNF4 SUB1 USP36 SYTL2 MT-ATP6 INPP4B ZFC3H1 SPATA13 KDM2B ZAP70 UPF2 CYTH1 SAR1A MAP2K1 PRPF40A ABCG1 ATXN1 IRF1 PILRB RELCH RBPJ PABPC1 SLC39A9 OPRM1 ATAD1 SH2D3C SUPT20H BACH2 UBE2D2 STK38 NRF1 STK40 TSPAN3 PUDP BICRAL UGGT1 RAC2 RBMS1 KDM7A MROH1 POC5 SBNO1 TSEN54 CCNH NDUFV2 RUNX1 UBAC2 CARS1 LSM14A UXS1 RBM34 TMEM243 PPP3CA BCL2L1 PRP4K VPS37B CSNK1A1 TMC6 ATF6 IL17RA AP1B1 PSMB9 PTK2B ABHD18 SETD3 HS3ST3B1 MAD1L1 LDLRAP1 ARHGDIB RHD PRR14L ACAP2 ATAD2B ADAR ANKRD17 TNFRSF10A SLA HLA-F ATP2B1 TCIRG1 PPTC7 STAG2 SCAF11 ANKRD49 CLDND1 MPPE1 FAM107B GNA13 PIP4K2A SCFD2 ELK3 C1GALT1 BRAF PCNT ATG5 FNDC3A ETS1 MLXIP SLC9A9 CLINT1 OSTF1 ZNF75D CD244 ATM PKN1 CNST SP100 TMED5 FBXL17 TMC8 KLRF1 SNX10 BABAM2 MLLT6 FLT3LG KLHDC4 CCND3 TRABD2A MAGED1 RNF213 ZNF81 TOP2B SLC6A6 NSD2 SESN1 EMP3 FYB1 UBASH3B TBC1D10C LY9 TRAF1 PTGDR CDYL PHACTR2 ZNFX1 GNLY SUMF2 AKAP10 TRAF3 SIN3A ZNF611 BIN2 H3-3A ZNF335 GOLGA4 AKAP7 WNK1 ANKRD13D LUZP1 WASHC5 DHRSX WDR7 MAML2 GZMA TPST2 RPS6KA1 STXBP5 EIF3H CHCHD3 TPP2 ARID4B ODF2L PLXNC1 PRR5L SLC38A10 MBP WDFY1 ATOSA RRP1B KMT2E SEC11A BLTP2 DENND1C RASSF3 RNF34 PPP2R5E COA1 NSMAF RASA2 ACTR2 ACTR3 GNPTAB SLC16A6 LEPROTL1 RBM4 TRAT1 IRF3 TCHP CASD1 KCNA3 CTSS COG4 CDC123 SLC9A8 TAFA1 ATG16L1 PRKCB BCL2 FCRL6 NUP88 LYST PLEK SHISAL2A MEAK7 OGA CCDC88B CEMIP2 PPP4R3A ARPC2 CBFA2T2 RAPGEF1 HNRNPUL1 CA5B LPXN GMDS HERC1 FMNL1 ARHGEF3 TMEM71 ACSL5 RPL28 SCML4 ATP2B4 LCORL MED23 ZNF266 VAC14 FOXN2 EEFSEC KIF21A IRAK4 ZNF277 SAMD9L WTAP TCF20 CD58 PDE6D PARP12 ATP8B4 R3HDM1 DGCR2 CEP250 STT3B RAP1A EXOC2 SUSD1 GGNBP2 GPBP1 TUBD1 DTNB MIA2 UBE2K PISD POLR2J3 NKTR JAKMIP2 NMT2 RPS24 XAF1 CBFB LINGO2 TRAK2 ARHGAP26 CYREN MT-ATP8 MADD LBR DISC1 CD37 CDK8 NFKB1 CDK6 LLGL2 NKG7 FAM91A1 ZC3H8 TAOK1 MTFR1 GBP5 CDK11A TANGO6 ZBED4 RNF166 USP7 DTD1 PARP8 HERC4 NADSYN1 IRF9 NOTCH1 KLF13 CUL4A TLK1 KAT6A SMURF2 HIVEP2 MACF1 TRIM38 TGFBR1 NIBAN1 BBX PDE7A KAT6B CBL GNAI2 TAP2 EDEM3 CDC42SE1 PHIP TTC7A FARS2 ST6GAL1 NFATC2 STAT1 NT5C3A DTHD1 SIDT1 PAQR8 SH3BP2 CALM1 CAPZB FAM111A MCL1 GNB5 CCDC88C SKP1 CDR2 KLHL2 WDTC1 RFFL CAB39 PEX26 SRSF7 FAAH2 VPS8 RALY TBC1D1 ELF1 RNF168 RPLP2 MBNL1 CRBN PPHLN1 RMC1 SIGIRR ZNF394 ARMH3 NPIPB5 EZH2 E2F3 ESCO1 ZFX CD96 RASAL3 AP3B1 MT-ND3 HK1 ZC3H18 LITAF SF3B3 USPL1 SNTB1 LMBR1 ELL UBE4A TRABD DENND1B CNTRL MAPRE2 ATXN7 BIRC3 CASP4 PTP4A2 JARID2 PDE4B TGS1 EPC2 SLTM GAB3 PATL2 CBX3 ARID2 DPP7 EZR SAMSN1 GATAD2A FBXW7 IL10RA PDIA6 RNF145 RSBN1L PRKACB KLF2 FYN ZNF609 NCOA7 NPC1 AGPAT3 CCM2 CREB1 ARL15 ARPC4 NOL10 MAN1A2 CTC1 HMOX2 JAML RAP1GAP2 CDK5RAP2 ANKMY1 HIPK2 DOP1B TET3 STK17A CYRIB RIPK1 TSEN15 MGAT4A ARK2N PPM1G CERS4 CAMK2G AOAH TSG101 ZMYND8 NFATC2IP ULK4 ATP7A CLEC2D LCP1 PTGES3 ST3GAL5 TPT1 CELF2 BROX TRPS1 UBE2F GBP3 MBNL3 ARAP2 RCAN3 SFI1 SERGEF FAM117B RPS21 CHST12 SEL1L3 THEMIS DECR1 GNG2 SLAMF7 EPS15 CSGALNACT2 DTNBP1 CHD1 OLA1 CMIP OXSR1 OFD1 CD3D PAK2 FOXP1 MORC3 CARD8 SYTL3 RETREG3 AATF MSL3 TRIM24 ZNF236 MT-ND4 ICOS MAEA SMG1 PARP4 RPS29 SPOPL UBA6 MARK2 SLC39A10 ZNF33A ANKRD44 MTMR1 TAX1BP1 CENPK DBNL TNIP1 DDB2 XIAP PARP11 CDK17 ZBTB35 STK17B ZNF710 BIRC6 DCK OXNAD1 DOCK11 LRRC8D PFKFB3 ETV6 ARHGAP45 ZNF708 KCMF1 FAM78A RAB4B PRAG1 CNOT1 NCK2 HACD4 CEPT1 RFWD3 TG ZNF808 PICALM N4BP1 DNMT1 DDHD1 GLIPR1 LCP2 SPN ZFP14 TMBIM4 RPS28 TNRC6B DEPDC5 MCPH1 CELF1 RPS27 BRD4 RAB7A TTC33 PPP4R3B CLASP1 DGKZ TGFB1 ELOVL5 WDR37 CEP192 LRRC8C G2E3 EML2 DRAM2 FLOT2 UHMK1 TAP1 TRAPPC9 KLF12 SLC20A1 RHOT2 PBXIP1 KDM5A MT-CYB SMAP1 THADA PRR12 KIF13B UMAD1 CD44 N4BP2 ATG7 HLA-DPB1 HNRNPU REPS1 CD6 ANKRD13A PHC3 HEATR5B PPP1R21 ZFP36L2 ATAD2 SETX KMT2C COMMD10 ST3GAL2 JADE2 APBB1IP RNGTT CBLB HELLS TPM3 SP110 NEDD9 RICTOR NSD1 CWF19L2 MAP3K14 ARID1A MX2 ATP8A1 KBTBD2 MLLT3 IQGAP1 PDZD8 VTA1 PRH1 CYTIP TAGAP TMX4 PHF11 BORCS5 ASXL2 DNAJC5 LYPLA1 MDFIC RPA3 PLCG2 CCND2 CNOT6L MAPK9 ANKRD12 HERPUD2 IL12RB2 CD200R1 FAM133B SLA2 GLIPR2 CASP8AP2 GIMAP5 MGAT5 AKNA TAF15 PCNX2 NLRC5 PARP14 HERC6 COX10 CASP10 ATP6V1H PRORP SLC24A1 HERC3 YY1 EFL1 ITK PIK3CB SLCO3A1 GLCCI1 SACM1L PRRC2C RNF125 CLSTN1 RETREG1 ATP8B2 ZNRF2 SMARCC1 ANKHD1 BATF SFMBT1 CCDC69 RSBN1 MAPKAP1 YARS1 TAPBP INSYN2B RNF149 GLB1 GALNT10 PTBP3 ARRB2 CHURC1 TM9SF2 UBE2N CYBA RANBP9 PFN1 SAMD3 ZBTB25 EXOC4 EVL CHN2 FOCAD CHD3 SLC25A26 MYBL1 CKLF PRMT2 CASP8 ARHGAP25 CEP85L HLA-B JAZF1 SP4 WHAMM IKZF2 MT-CO2 MCF2L2 IDH2 DNAJB6 ADGRE5 PSTPIP1 ITFG1 PSD4 INKA2 EIF3J MAPK14 FAR2 IVNS1ABP CSNK1D HS2ST1 POU2F2 EEIG1 FNBP1 CARD11 GOSR2 PPP3CC BCL11B ZNF780B WDR33 HIPK1 SMCHD1 ALG6 SLC25A53 OTULIN RTCA PTPN1 TC2N BICDL1 KANSL1 QRICH1 TRIP12 RUBCN CDK19 COG5 TNFRSF1B POM121 VAV3 SEPTIN7 APOL3 DNAJB14 CTNNBL1 ERMP1 ERAP2 SCLT1 RBM27 CLYBL GRAMD1B SPG11 XPO6 CD2 PYROXD1 ARRDC5 SH2D1A PRDM2 IQGAP2 NAA50 PDIA3 ARHGEF18 STRN PCYT1A CERT1 TMEM154 ZNF586 AKAP13 IFI16 IRF2 TMEM181 CYTH4 GPCPD1 LDLRAD4 ARHGAP18 RBL2 HELZ KLHL20 HLA-A PUM2 ABHD3 RIN3 PMF1 ZNF207 IWS1 MYO1F FBXO33 GRK6 ITPKB SAP130 NEDD1 OXCT1 TSPAN14 ERP44 NR2C2 TAF1 GBF1 PRF1 TRIM22 PACS1 PHF21A PHF20 NEK7 PRKCH AGFG1 CD38 ZDHHC20 IMMT ZNF169 STAU2 SH3KBP1 CSK ARID1B ILRUN CD47 NSUN6 MAP4K1 ARHGAP30 CCDC141 DCAF5 TMCO4 WWP2 SRPK1 WWP1 ADARB1 RAB27B ME2 VPS51 CMTM6 WDR26 TMEM116 CYFIP2 PTPRC RESF1 PATJ TESPA1 GPR174 R3HDM2 ARHGAP4 MSI2 PPP3R1 SLFN5 GIT2 TANGO2 PTER GPRIN3 TTC39C DPP4 CSNK1G2 LPIN2 VAV1 RFX7 XPR1 VPS53 SAE1 UBE2G1 IQSEC1 STK10 AXIN1 CMC2 C11orf65 IL21R TANK RALGDS KLRK1 SNRK PTGER4 FRYL STIM2 SEC31B LPCAT1 FMR1 KPNB1 ARID4A DNMT3A JAKMIP1 KCNAB2 TMEM65 PRKX TNFRSF25 MFSD8 YAF2 GRAP2 SLC38A1 IFNAR2 DNM2 MAML1 ELP4 SDAD1 UBE2W ZNF26 RIPOR2 PRIM2 NUP153 B2M ZNF124 VCPIP1 ATR IL2RG TNRC6C SIMC1 SAMTOR SRPK2 CNOT6 PBX3 RPS16 CAMKMT NCOA2 ZFAND6 FCMR RNF169 SARAF RALGAPB CDK11B MARS1 RALGAPA2 HAPSTR1 SLC4A7 VMP1 RNF111 TBC1D22A SRBD1 XRCC5 GPR141 CORO7 ADSS2 SOS1 MED15 MAPK1 DDX21 ADGRG5 PRKAG2 AGTPBP1 LASP1 BCLAF1 LYN B4GALT5 FOXN3 PPM1B HLA-E CDK13 YPEL1 AVL9 DENND11 PIK3IP1 KCTD13 ID2 PBRM1 NAA16 ZFAND3 STK24 CDYL2 DIAPH1 UBE2I ZNF652 OSBPL8 RAD51B PAPOLG ARIH1 ATP2A3 IL4R UBE3C CSNK1G1 TLE4 TM9SF3 SENP7 SP140L ZNF655 KDM2A CYLD USP4 PCGF5 SGK3 CTCF MAP2K6 SP140 SATB1 EP300 ARL4C GATA3 PAG1 NBEAL2 RAP1GDS1 NSF RNF2 SYNJ1 RASA3 RBM39 SNTB2 LCK ASCC2 TPD52 COTL1 MBD5 NFYC DAP3 DDX6 RAB11A MIER1 NUDCD3 PCM1 PREP ELOVL6 TASOR TRAF3IP3 CHD2 USP24 CRCP FAM53B TECPR1 SLAMF1 GNAS FYRD1 IL18R1 SAFB PRR5 RAPGEF6 SNX14 DAZAP2 LCLAT1 SLC30A7 AQR NEMF MCTP2 TMEM164 AAGAB CEP135 SNRNP200 ARID5B XRCC4 IL10RB HELQ FBXO11 TRIM33 BTN3A2 DHX9 PIGK VWA8 DENND4B FIRRM PTPRJ USP15 MYH9 SUZ12 PSMA1 VPS33A ZDHHC13 ZNF33B ZNF75A FLI1 RPL26 RNF44 TBC1D31 RPS15A NUB1 ZHX2 TNIK KRABD5 MYL12A PDS5A PPP2R5A COP1 RCSD1 NFATC3 MAP3K5 ST8SIA1 KAT2B ORMDL1 PDK3 TGM1 KIF21B SLC2A3 TRIM56 GRAMD1A LAPTM5 MT-ND2 LEMD3 RPS10 PAM ABHD17A GLG1 ZBP1 STAT6 SMAD2 RPN2 SLC16A7 TBC1D5 PDE3B ANKFY1 KRAS TSPAN32 TUT7 FAM117A KCNQ5 RPS2 PCSK7 TTC39B TNFAIP8 SCAI CCAR1 EYA3 USF3 SUPT5H EEIG2 MVP SFXN1 KSR1 SUCO SUSD6 PUM1 HECA PPP1R16B RAB29 VPS26A INTS6L VPS13A OSBPL3 ITFG2 ZBTB1 MTPN R3HCC1L HLA-C RPL13A GSR GRIPAP1 ARHGAP15 DCTN5 DPYD SAMD9 RHBDD1 SFMBT2 ABAT LGALS8 SKAP1 DGKD TCF7 MCOLN2 ARPC3 TOX MMS22L RPS27A ABCC1 IL32 SLC25A42 KLRB1 TPR SMYD2 PPARD IGF2R PTPN22 SPOCK2 RPSA CD4 TYK2 RNASEH2B DIS3L2 TENT4B RPRD2 UTY RPL13 ACAP1 TBXAS1 RTF2 INPP4A MAF CGAS TXK CD226 CTSC FUS SMYD3 DOCK2 MFHAS1 ZNF292 RPP38 SH2B3 SLFN13 NIPAL3 APAF1 CCDC91 MAPKAPK2 EED RPL32 CNOT2 PSTPIP2 TXNIP ABCC4 RC3H2 MAN1A1 APBA2 SERINC5 BRD9 POC1B ERP27 VPS13B PRKD2 SPON2 VRK1 WAPL ITSN2 ITGAL ZNF276 NMRK1 FERMT3 LIMD2 PIK3AP1 NF2 ZNF217 AKIRIN1 HELB FOXJ3 DDX60L EML4 TTC13 GSAP PPP2R3C GCH1 ST8SIA4 XRN1 ATXN7L1 AFG2A PAN3 STX8 DIP2A TRAPPC10 HIRA SORL1 THRAP3 KIF2A ARL6IP5 STK39 CRYBG1 C21orf91 DIDO1 PPP6R2 ABR EIF4E3 TBCD FAF1 WIPF1 LCOR ISG20 ZNF718 MACROH2A1 BRWD1 PEX14 RPS6KA5 ERN1 G3BP2 TSPAN5 DCP2 STAU1 RPS6KA3 PGGHG ASH1L SNX5 LEF1 PIKFYVE VPS13C HEXD ASCC3 SBNO2 SYNE2 MOB3A MED27 TRMT2B TMEM87B RGS3 RASGRP1 PYHIN1 TOPBP1 P2RX4 DDX60 MARK3 RCOR1 APOL6 CERK CNOT11 EMB SLC12A6 CHST11 MT-ND6 TMEM63A MTM1 SEPTIN9 DNAH1 CCL5 RAP1B GGA2 NIN NABP1 TMEM131L GTF2E2 SHLD1 EIF4E YTHDF2 BLCAP MPP7 DYM ZNF678 NOP58 ATP6V0A2 MT-ND5 ZNF506 LMTK2 PTPRA ACBD5 CRLF3 IKZF3 SERPINB9 ZBTB11 C1orf56 EPG5 ENTPD4 C12orf75 UNC13D TENM1 IL27RA KDM6A ZFYVE28 PSMF1 EP400 HSH2D XPO1 EIF3L C19orf25 APOLD1 PNKP FBXW11 ADA2 DCLRE1C CD28 S100PBP CASK VTI1A ACSF3 STARD3 KLRC4 UBE2D3 PPP1R2 OGDH ANKIB1 ZNF148 RASGRP2 KMT2A ABCD2 WDR44 BRD7 ZCCHC2 ZC3HAV1 PARP15 A2M SLC35E2B RPS6 XKR6 SMARCA2 PDCD4 SPIDR ZMYM5 NMRAL1 ATG16L2 CUL2 LINS1 GALC NOL4L HPS3 ADNP EFR3A FBXW4 XYLT1 LATS1 SMAD3 DPP8 GRK2 VPS26C GPBP1L1 HDAC1 SSH2 ETNK1 RSRP1 STRADA ATF7IP2 NUFIP2 IQCB1 PTAR1 MFSD6 SINHCAF SETD2 GRB2 PRKCQ CWC27 GSTK1 TNFSF10 NUCB2 SNX6 CAMK4 STAT5B MARCHF8 JAK3 ELP3 PDSS2 KRR1 RASSF5 YWHAB ERAP1 SYTL1 AP2B1 RAB27A MT-CO3 ITGB2 DIMT1 CAP1 RNASET2 M6PR TNFSF8 ARHGAP35 MPHOSPH9 RNF19A POLG GTF2B IKBKB CCSER2 RPL39 RNF216 APOBEC3G CAMK1D TFCP2 ZNF430 RPL37 SMG7 BMAL1 MPZL3 HPCAL1 MEMO1 NSD3 SPAST HYCC2 WDR82 HUWE1 PAXX MSN BICRA ERICH1 RNF157 RER1 MSL2 HNRNPD DCAF7 PCNX1 CAPRIN1 SIK3 CCDC97 CEP128 ADAM10 MINK1 CAPZA1 IP6K1 ST3GAL1 GAK UBTF PSMD14 BANP HBB STN1 UHRF2 GALNT11 RUNX2 IKZF1 ARHGEF6 SGPP1 USP34 ABI1 IRAG2 DENND2D SEMA4D UBE2L3 SUN2 USP20 PBX4 CORO1A URI1 GMFG KDM4C CMTM7 TMSB4X CD3E GALNT1 PLAC8 HIF1A TBC1D14 SYMPK ARL17A LY75 THEM4 DOCK8 SEPTIN6 SETDB2 WDR20 ELMO1 MCM9 AMBRA1 SMC4 SMC1A CRACR2A STK4 GCC2 METAP1 PIEZO1 GBP2 CDC42SE2 AFTPH LRBA FXYD5 MYCBP2 GPR155 KLRD1 PTPN7 RPL38 RASSF1 ESR2 ERO1A RREB1 DYNLT1 EPC1 TUT4 CDK12 ZRSR2 GNAI3 TTN EIF3A LARP4B SLF1 HCLS1 SCAP SPCS3 DOCK10 HNRNPF INPP5D TNK2 ITCH ATP6V0E1 RPL34 MYO1G CDC14A IL7R GIMAP7 CHIC2 RPL11 LIN54 EPSTI1 CLEC2B SLAMF6 SP3 NIPBL NLRP1 DENND4A ARSG IL2RB ZNF267 TTC14 INTS4 RPS9 STAT4 PITPNC1 PDCD6 TNPO3 CARNMT1 GLMN NSMCE2 PTPN2 SLC10A7 ERBIN TAB2 MAGT1 DGKE MAP3K1 PREX1 NCK1 ARSB BTG1 LRRFIP1 SSBP4 TRANK1 FYCO1 CUL3 ANP32A CDKAL1 MT-ND1 FUBP1 ZNF700 DGKA MTF2 IPCEF1 SLC25A25 BTN3A1 TSHZ1 SYNE1 ANXA6 ANKRD27 GSK3B H2AZ2 ECHDC1 TXNDC11 MAST3 WDFY2 ITPR1 MR1 TMPO APMAP RAB11FIP1 NUP98 RABEP1 RPA1 NT5DC1 CMC1 ATF7IP SPPL3 PPP6R3 RPS19 CNOT4 ZCCHC7 BPTF SRGN ACSL4 PIGB SMAP2 RSF1 ZNF101 LNPEP CCDC186 ITGA4 RPL17 PRCC BTBD10 RPL35 NCALD GMCL1 ZBTB7A TAF3 YWHAZ CEP78 ANKRD11 SLC39A11 EIPR1 KCNQ1 ARPC1B BRD10 UBASH3A CD247 PTPN4 TULP4 NSUN3 MT-CO1 GPM6A DEF6 RPTOR PIK3R5 CYB5R4 USP10 DGLUCY EEF1A1 AK3 DYRK1A CDC42 EEF1D ZMYM2 PRKDC PIK3CG RNF138 RAB8B GOLGA8B AAK1 HIVEP3 GABPB1 BTN2A1 ZZEF1 CD48 TES MIS18BP1 PRDM1 NUP50 NCKAP1L MGA PTPRE BTBD9 ADAMTS17 TASOR2 SASH3 EHMT1 PPP2R5C EMSY USP3 RC3H1 ATP11B MANBA SND1 SENP1 RHOH BACH1 NRROS PARP9 CD69 FAM120A ZNF544 ELK4 RUNX3 ZNF800 CD164 CD84 RPS12 KIAA0586 ERCC5 MOB1A NAP1L4 DNAJC1 STIM1 GIMAP4 HSPBAP1 ARHGAP9 HNRNPH1 TMEM156 LPGAT1 TTC17 SUCLG2 PSME3IP1 EFCAB14 ARB2A ZNF407 NCOR1 TMSB10 LSP1 FNTA GALM YES1 EFHD2 FAM13B TBC1D2B ZNF107 USP28 RBM33 TMEM161B GNB1 TNFRSF14 C2CD3 SOAT1 FIP1L1 MYO5A ATRX NPAT RAB14 PSPC1 CCNL1 GON4L HAUS6 INTS6 ABTB3 TGOLN2 ITPR2 AMMECR1 TRIM14 ATP1A1 SLFN12L TMEM50A TMEM33 PPIL2 RHBDF2 PCED1B SLC35H1 PHF12 SELENOI
Column: 41467_2025_62964_MOESM5_ESM.xlsx-T_NK-gene

Genes (899): LNPEP GRAP2 TMEM164 UPP2 COMMD10 PSTPIP2 RASSF2 ARHGEF40 GALC SGPP1 PGPEP1 CYRIA SLFN5 SARAF GRAMD4 UBXN7 SATB1 INSYN2B PTPRE TRAF3IP3 REPS1 LGALS8 SLC9A1 STXBP5 TMOD1 PI4KA CDC14A SP4 MAPK1 CBFA2T3 GMPR FYN LCORL PDE7B PPP3CA PTPN7 RAB32 TMEM44 CHST12 LAX1 ETV6 PCED1B PIP4K2A COL13A1 ZNF700 FAT2 ZNF577 CLCN7 ACBD3 TNFRSF21 CTBP2 DOCK10 ENPP3 ARHGAP15 TENT5A ZNF609 ULK4 SAMHD1 PARVB FOXP1 VAC14 HCLS1 TEX2 SNX8 IL33R MSRA MELTF SLC11A2 RHOBTB3 SLC24A3 DENND4A LINGO2 TRIM63 NFATC3 MYO9B ABCC4 SCFD2 CD200R1 ADPGK STK17B MCUB ACOT11 ANXA4 CTSD TTC7B ELL2 ST8SIA4 ZFAND6 KCNIP1 HDC TRPS1 PELI1 SMYD3 ARHGEF6 NEDD9 GPR141 TCAIM CTTNBP2 LYN SRGN TPK1 PRKCE TRNT1 RAB38 KIAA1549 PALM2AKAP2 CCM2 CAB39 PARP4 NFATC2 PTPRC CAMK1D SLC10A7 MAML2 PLXNC1 TUBGCP2 ATP6V1A CD84 UMAD1 TTC28 RAPGEF2 LCP1 EXT1 DOCK2 P4HA1 CACNA1H MACO1 GSTM2 KIF20B SLC35D1 LAT FNIP1 ZNF551 TRPV2 RAB8B TMED5 FMNL3 ANTXR2 STAM REL PRELID2 SLC60A2 CCDC88A VAV3 GATA2 TTC17 HIF1A FBRSL1 ELOVL6 BPTF ZNF430 FER GSR VWC2 NSD2 ATG16L2 SCAMP2 ABHD2 HK2 CPNE8 BMP2K ARHGAP4 PLGRKT CD37 RAD51B CHD7 ZC3HAV1 MORC3 ITGAX ZNF440 EDARADD RAB7A CCND3 LAT2 BTBD1 ASAH1 RNF130 FRMD4B ERN1 ARHGAP25 PGBD5 CASP6 RCSD1 MFHAS1 PIKFYVE DACH1 RASA3 MYO1D ZNF254 BTBD10 DGLUCY VPS53 TPSB2 FAM107B SLC9A9 PTPN22 TCIRG1 ARID2 ZNF420 TNIK SLC2A3 LPCAT2 PEPD SLC16A3 AKR1A1 ZNF274 CDK6 ELMO1 NIPBL ACER3 CPPED1 IKZF1 INTS6L FHIT GABPB1 EXOSC8 CELF2 MROH1 GNAI1 ZFP36L2 KREMEN1 NADSYN1 SUFU HIPK1 MYO1F CNTRL GLRX CHST11 SAMSN1 PTGS1 ABHD17B E2F3 MSI2 ARHGAP30 TRANK1 HECA GBE1 SLC36A1 DNM2 CYTH1 ZDHHC13 ARAP2 FBXO11 STIM1 RAC2 CPA3 LPIN2 TMEM150C TANGO2 RAB11FIP1 BTBD9 NBPF11 NDST2 RUNX2 TRPC4AP PLA2G4A PIK3CG IRS2 RGS2 ZFYVE28 ZEB2 CD53 SLC27A2 HS6ST1 STXBP6 RSRP1 ITGAM ZNF789 FAM222B TESPA1 LTC4S TRIM24 XPR1 ADCY7 OSBPL8 SAT1 SLC6A6 ITGA9 HPGDS AKNA ARID4B HSF1 PACSIN2 NRIP1 GNA14 PIK3CA IQGAP2 DPY19L1 FBXW8 BTD PLCG2 MARCHF2 SIPA1L3 SLC8A3 FLI1 PRKCA MARK2 CTSG ITSN2 TNFRSF14 IFITM10 LEO1 MS4A2 TEC ACTR2 WDFY4 WDR41 PAPSS2 TESK2 PHF20 RIPOR2 SNTG1 CADPS ACER2 SYK BMPR1A DTNBP1 MECP2 CAST TTC39B ARHGDIB RAB44 MILR1 LITAF MCTP1 MLPH CERT1 SLCO3A1 JAZF1 SLC38A11 CMTM7 MEIS2 FREM1 AGAP1 DEPDC5 M6PR WDFY2 NRG1 RASGEF1B ARL15 ANKRD28 TET3 CLTC LAIR1 CERS4 ZNF618 NTM PROCR CCSER1 MCU LRRFIP1 GRK3 PRKACB P2RX1 C21orf91 DUSP6 GNB1L CPA6 ATP8A2 RHOH POU2F1 ARSG CBFB SYCP2L AGPAT5 HERC3 GCNT4 ARSB LMO4 FMN1 CLINT1 VPS8 RFX7 RAB11A ELF1 SFMBT1 CREB1 HIPK2 ANAPC10 TLDC2 MANBA PPM1H POLR3B MALRD1 MACF1 KIF13B ARRB2 CCNH DEF6 KCNQ1 CALB2 ABCA1 GRK2 BBS4 VAV1 ZDHHC2 FTH1 NCKAP1L IRAG2 IRAK3 BASP1 TBC1D10A ATP2A3 PTPN6 ACAP2 GAB3 ADGRE2 R3HCC1L HEATR1 KDM4C CTR9 FAM53B EPG5 MAN2A1 ADAM12 NRCAM CYLD CDH12 DIP2C PDZD8 ZNF439 BNIP3L GNG2 LAPTM5 P2RY14 SLA PTK2B PRR5 TXK EXOC6B TG TPSAB1 RERE AKAP13 LRMDA DUSP10 CREB3L2 ANKRD44 ALDH1A1 ELOVL7 ZNF69 BTK MS4A4A RIN3 BLVRA BTN2A2 NEK6 MROH7 MTM1 SPRED1 SH3KBP1 MCF2L2 ZNF710 CREB5 RAP1GAP2 RBM14 CYTH4 SPTB TFB1M LIF KCNMB1 CD226 MAPK6 NBEAL2 ST8SIA6 AGTPBP1 YAF2 SNAP23 DNMT3A MYB SGK1 CPNE5 KLRG1 CMIP TMC8 TBC1D14 SLC45A3 MTCL2 IL18R1 SYTL2 CCDC141 SYNRG WDFY1 COP1 EXTL3 EVPL ATXN1 RFX3 WNK3 PLCL1 ARHGEF3 ASRGL1 NUP50 SNX29 PACS1 EFCAB14 IL4R SMAP2 NBAS MAOB ANXA1 COG5 ZNF138 PRIMPOL ST3GAL5 FAR2 MCTP2 NABP1 ALOX5 EFHC2 ARPC3 TTN ADAMTS3 GNPTAB NFATC2IP MOB3A CRLF2 PDCD4 SH2B3 NOTCH2NLC ZNF704 KCNMA1 TVP23C FAM241A FERMT1 CSF2RB GALNT11 NELFA KAT6B LEPROTL1 TSEN54 RAB27B ZNF394 PIK3R6 SLCO2B1 RRP1B UPF3B HERC1 MGME1 BACE2 MAP4K4 IPMK TGFBR1 ZFAND3 MAPRE3 FOS ZNF43 PRSS12 METTL21A KIF26B PITPNC1 STK4 TAB3 HS2ST1 BAZ1A WIPF1 ZC4H2 APLF TMEM154 CNST ADGRL1 TTC23L RASSF1 NMT2 FTCDNL1 ARHGAP18 MTF2 NSMAF FARS2 CPEB4 AP1S3 PRKCH MYO16 PCTP ATP6V0A2 AGPS PTBP3 SUPT20H TPSD1 ZSWIM7 EPB41L1 GPAT3 BATF CDRT4 STAP1 FOSB WDR37 RASA2 CEP250 TNRC6B ANXA11 STK10 SLC4A8 DYRK1A RNF216 PPP1R37 CD44 ATP11B RYR3 DOCK11 ARID3B TLE3 SIGLEC6 RYBP CUX1 HDHD3 ST8SIA1 DENND1B CHCHD3 ZBTB40 RALB PRKX PCNX1 ANKRD13D DNAJC13 RREB1 TGFA FOXN3 ZBTB7A TDRD3 SLC2A6 TMEM108 DENND4C PPP3R1 TXNIP TSTD2 TIAM2 ZNF445 DHRS7B MBOAT7 PLAT TET2 DISC1 SLC14A1 ST3GAL3 CYRIB RPP38 ITPR2 CRBN TNFSF10 PHIP PRKAG2 TPST2 CHMP3 INPP5D HDAC4 HPSE2 ANKRD31 MAML3 TMEFF2 ANKRD27 SLC39A11 ST3GAL6 CMAS ZNF107 AFF1 ZNF821 BACH1 HPGD ATXN7L1 ZNF66 FAM13B LCP2 NEK11 SEPTIN9 PRIM2 SLC44A1 PAG1 CASP8 SLC43A3 MYO5A IRAK4 MBNL3 ST3GAL1 PTER PRKCB NBEA CDR2 PRKG2 MAPK14 SLC24A1 JAKMIP2 ZNF814 GATAD2A GALNT6 CPM TRIM25 MTMR4 RENBP ZNF736 ATP8B4 ARRB1 SKAP2 ZNF124 SERPINB1 CLDN20 ARID1B LRCH1 H2AZ2 TMEM233 ARID4A LIMD1 CDC42SE2 ZNF433 ZBTB20 NAV1 TBC1D22A ABCC1 GAS7 OSBP TBXAS1 REV3L ITGA4 PTAFR ARID3A SCLT1 UNC13D SEPTIN8 KIT PDE3A ERG MARCHF3 ALS2 ZMYM2 SPECC1 EMP3 PTGER3 FBXL17 NHSL3 IDH1 RNASEH2B TIAM1 TOM1 RAD21 WDR7 ARRDC5 ZC3H12B A2M CNRIP1 WWC3 NDFIP2 TRERF1 USP48 LRP1B RGS13 ST7 LY75 GALNT3 ZNRF1 ZNF678 NOL4L ELK4 EMILIN2 CCDC200 PPTC7 BIN2 LYPLA1 SLF1 OSTF1 GNS PAK1 CD22 BABAM2 TRAPPC9 ZNF100 PLEKHB2 DNAJC1 SEPTIN11 PIK3CD ZDHHC20 CDK8 CARD8 FLOT1 RPS6KA3 TSNAX VTI1A SEC14L2 FABP5 ZNF780B WDR44 TOX PRAG1 NDEL1 TAOK3 SEPTIN2 SP3 VMP1 USP15 SOCS6 CHN2 CDK15 ADGRE5 LSG1 VPS37B CTNNBL1 MBP TPCN1 PIK3C2B STK32C DAPK1 CD55 VPS41 PKIG RUNX1 CD69 RNF145 NME8 FGD3 TP53BP1 RAB37 ERCC1 EYS TLK1 MADD DNAH14 KLHL20 EDEM2 ARAP1 FBXW7 L3MBTL3 GNAQ PDCD1LG2 MYH10 UBR4 CD58 PZP PPP2R5C MS4A4E ZMYND8 PAQR3 FBXO34 SYTL3 CHKA AP1B1 LRP4 ASH1L JARID2 LYST STX3 COX16 CCDC92 RHEX MITF SKAP1 RGS17 KCNAB2 DRAM1 CLEC12A NFE2L3 SGK3 SUSD1 KLHL6 PPARD VWA5A PHTF2 IKBKB PAQR5 SNX5 TMEM220 TMEM273 PATL1 ZNF521 CKLF DOCK8 ACSL4 PBX3 SPMIP2 SQSTM1 CDK17 MARCHF8 ITPR1 AFF2 SOX13 PPP2R5A NIBAN2 HPCAL1 NRROS SEMA4D MLXIP GLOD5 KIAA0040 SCGB1A1 TGFB1 GSE1 PLIN2 CD82 IDI1 ABHD3 PIK3CB GCSAML SLC18A2 FOXN2 ZSWIM8 ELMOD3 RPS6KA5 PLD1 ZNF675 GRB2 SMARCA2
Column: 41467_2025_62964_MOESM5_ESM.xlsx-Mast-gene

Genes (99): KCND2 MCAM MS4A1 CHL1 PLXDC1 ANGPT4 SOX10 KRT19 DRP2 ACTA2 FOLR2 CCL14 EGFL7 PRIMA1 S100B ZNF469 CXCL10 TREM2 SPSB4 PRX PI16 FOXD1 L1CAM ANXA3 NCR1 SCN7A CFAP299 PROX1 NRCAM SFRP2 CTNNA2 GDNF CLEC12A CD34 TIMP1 SLC1A7 CD93 PMP2 CLEC1B SLC2A1 APOD SEMA3G HOXB7 PI15 MMRN1 CNP ABCB5 CCL8 CDH7 CDH1 NGFR CDH2 SOX9 CAV2 AQP1 ZDHHC2 CD96 DCN PECAM1 ACKR1 SLC36A2 ARTN PTPRC PDGFRA PDGFRB GJA4 ART3 CNTF CX3CR1 MLIP CXCL14 CD8A EGR2 GRIK3 ADAM23 RGS5 TMEM178B CXCL9 MFSD2A CXCR2 PIK3R3 PLP1 IL6 OSR2 SLC1A1 KCNT2 GPIHBP1 CLDN1 ABCB1 IFITM1 PLVAP CSPG4 NEGR1 CCBE1 FRMD5 CD3E ARL15 MS4A7 DNM3
Column: 41467_2025_62964_MOESM9_ESM.xlsx-Xenium_gene_panel-gene

Genes (1270): SINHCAF SYNRG ANK3 ITPKB SIDT1 EPB41 ARFGEF1 GMDS SMCHD1 HACL1 SMC3 RPS3A DDX18 SEPTIN7 FILIP1L FAM227B KIF21A FLNB PIM1 PLCG1 LCLAT1 ZC4H2 RPS19 ATM ANKRD28 ARHGEF1 BZW2 LSP1 TSPAN5 CARNMT1 MAK LEF1 PRKACB CYTH1 RASAL3 RAPGEF6 IL27RA TMPO UNC13D PHACTR2 POLH ATP2A3 CEP85L RFX3 SPDYE3 DNAJB14 UBASH3B RPL27A STYX UBASH3A PRH1 SYNC CBLL1 ZAP70 PLA2G12A TRADD CD47 FRY SPOCK2 C12orf42 XPO6 SENP7 ZNF33A RPS7 TPD52 SEMA4D RPL9 ACVR1 MIER1 GIMAP2 RPS20 DIMT1 MITD1 SNRNP70 TXNIP MYH9 FBXO33 SP4 ERBIN RPL36 LY75 KMT2A TBC1D10C IKZF3 GPHN TBPL1 FBXO32 RPS2 GPR183 CD27 CACYBP TOMM20 LIG1 SAMD12 SLFN12L RPS29 DPP4 CDC25B RHOH TRAPPC2 PSMA1 ANKRA2 LDLRAP1 KCNQ5 FKBP3 FAM107B R3HDM2 COA1 TOP2B SOS1 MAP4K4 HBS1L ZNF420 LIAT1 PTPN4 PRORP STK4 PPWD1 RPL12 BTLA THEM4 PLCL1 ZNF831 GNB5 POLR3E POLR1C TSLIG3B TMEM123 RPS26 UBA2 SP140 MPHOSPH9 SH2D3A SERINC1 RAB3IP RFTN1 TTC9 EIF3E SSBP3 USP9Y CASK MEAK7 ZBTB20 MAGI3 IPCEF1 CD3E CD48 SUPT3H SLC2A3 IFT38 RPL28 CCSER2 TMSB4X SLC25A12 TMEM106B RPL13A RASA2 YWHAZ LNPEP BTBD9 ARID5B RPL18 CENPK NDRG1 TSPAN32 ARHGEF18 MRPL48 CD44 SIK3 ARGLU1 FAM117B MT-CO1 RPS21 HS3ST3B1 INPP5A FRMD5 CHURC1 ARHGDIB NAP1L4 WDR12 FXYD5 RPS11 BCAS4 SLC25A42 ANKRD36 DOK6 SNTG2 CXCR5 APOLD1 EMG1 MESD NCOR1 CASP8 IL32 USP20 NFKB1 SYNJ2 GCC2 HBA2 ATF7IP FARS2 PIP4K2A RPL21 RPL41 RPAP2 TMEM59 RICTOR DCP1B FGD3 PRPF18 ZNF292 ICOS ZNF429 PHF1 DDHD1 MPP7 GIMAP4 PBX4 RPL23 MAL CAPN2 SMG6 SMAP1 MT-CYB ORC4 STK26 STX16 HINT1 IK CCM2 MAGED1 TRAF1 TAGAP SRSF7 RPL37 PRMT2 DGKD GPM6B RIPOR2 PRKCQ ITGA4 KLRK1 ZNF207 SLC35H1 CGGBP1 SYTL1 RBM39 SEPTIN1 TUBD1 ENTPD4 SF1 SNX25 ZNF546 PITPNM2 MECP2 CD2 RPRD2 RPS4Y1 SATB1 DDX3Y IMMP2L RBM33 IL7R SP110 ERC1 ESYT1 ITK TNFSF8 STAT4 LBH LIME1 EZR TXK ASCC3 CASP6 ERO1A TRANK1 RPL37A SMYD3 MTERF4 RIGI SUSD3 XNDC1N CRADD MT-ATP8 TRIM5 HERC4 RPS18 ZNF33B BICDL1 ANKRD36B LPCAT3 STRBP FOCAD SLC7A6 CD3G MRTFB RAP1B ABCD2 TMED4 KLF12 SCML4 IFT140 HNRNPDL SEPTIN6 RUVBL1 ZEB1 RPS16 KLHDC2 STK39 RPL30 GIMAP5 ADK SIRPG CNOT11 TMEM161B METTL16 HLA-A RPS25 PIK3CD SEM1 ERN1 PCNX1 PPP6R3 CARD11 SFI1 IL16 EXOC2 LPIN1 PPP1R7 DGKH ZC3HAV1 EEF1A1 NIPAL3 NOL4L PDE5A USP47 EEIG1 NLRC5 EPHA4 GTF3A ARID1B URI1 IL6ST TTC19 HLA-B PKP4 CTC1 CAMK2D NARS2 ELOVL5 ANAPC16 SPN PHC3 PTPRCAP COMMD2 OBSCN DPH5 HMCES LMTK2 SPARCL1 SAMD3 DENND2D PLAC8 MALT1 INPP4B RSF1 BIN2 SNRPN TUT4 TMEM245 CDC73 ABTB3 RPA3 PUS7L MPZL3 ZC3H8 FAM117A CLDND1 GPSM2 TRAK2 SMYD2 ATOSA HSPA8 SVIP KAT6A MAST4 RPS5 WDR33 RPL27 PTCD3 RASA3 BICD1 MAT2B PPP1R16B TTC39B STIM2 SGCE ZNF721 ADSL ZNF83 SRPK2 RPL31 MT-ND3 SORL1 DENND1C PIM2 MAN1C1 BACH2 NSUN6 TMEM267 PTGES3 CLEC2D TRDMT1 CD40LG ANKRD49 TMEM131L SKP1 LMO7 OCIAD1 TBCK FRYL MYO1G SNED1 ANKRD44 LZIC TAPBP TMEM156 RPL11 TRAT1 EIF4E3 IKZF1 NXPE3 RBL2 CD28 DECR1 MAP4K2 CD226 PYHIN1 NAPEPLD PATL2 CCND2 ATP8B2 BRD10 TNRC6C RPL4 MT-ND2 DEGS2 GBP4 CERS4 CDK17 LTB HERPUD2 MDN1 CD52 C17orf67 USP45 GPSM3 RPS24 MRPS31 REPS1 TRMT11 TMEM181 UTY APOL3 RPL19 MLLT3 PCID2 GTPBP2 EPC2 CLSTN1 NR3C2 RPS15A LDAH ACTR3C ARL17A ABCA7 ZNF138 ATRX ZFPM2 TLE5 HNRNPH1 LEPROTL1 EEF1G JADE1 DDX5 OXNAD1 CNOT1 NECAP1 UHRF2 PNISR PLCL2 GIMAP1 ACAT1 GABPB2 CNOT6L NUP210 IKBKE UMAD1 TRERF1 TRAF3IP2 ITGB1 RPS10 RASSF3 DCAF16 UBE4A MAP3K1 RPL8 STXBP4 TASP1 REXO4 TFB1M RPL10 SARS1 DDX24 TNRC6B ACTR6 UXS1 SLC14A1 TYW1 ZNF827 RARRES1 AK3 ARID4B TSHZ2 CEP57 ITGA6 CWF19L2 DIPK1A RBM27 SECISBP2 ARB2A WDR73 HP1BP3 ESR2 GLG1 EXOG MORC2 ARHGEF3 AK5 ELK3 LNX2 LRRC8C AAK1 MYL12A UST SERP1 CDK13 PLPP1 KCNA3 PPIB TOP6BL AEBP2 ZNF708 EIF5B CCNG1 MYCBP2 KIF21B PCSK5 ETS1 PDK1 MT-ND4L RECK ATP8B1 KDM4C RPS8 EMB ZNF565 HECA RRP1B TAF4B DGKZ ADD3 MT-ND5 ZNF44 ERP27 KRI1 CHIC1 ATAD1 NCK2 ATF7IP2 TTC12 SLC38A1 RNF216 CD69 FCMR GBP5 MFSD6 HMGB1 CUBN TMA7 SLC12A2 ATP1A1 NFATC3 LSM14A ZNF507 PAG1 JMY BIRC3 SFXN1 ZDHHC20 PSIP1 RSRP1 GGPS1 NUCB2 HNRNPR RPL5 NEMP2 LDHB PDE3B RORA FOXO1 BMAL1 LCK ACO1 TBC1D19 POGLUT1 GRK6 SRSF2 DUS1L SPEF2 GATAD2B BTG1 SLC44A2 OTULIN MSH2 EGLN3 TGM1 SELPLG RPL18A RPL36A KMT2E SMAD3 RNF44 SIDT2 SNRK USP34 MBNL1 ARMH1 PSME1 ANKRD23 IL2RG CCT5 GCNT4 TMBIM6 SUN2 PSPC1 STMN3 SPTBN1 SLC16A10 ANO9 CABIN1 PRKCA SH2D1A FYN STAG2 DNAJA3 SERPINB9 SET PATJ PIBF1 NCALD WDR82 CTDSPL2 CAMKMT HABP4 RUNX3 PIGK FLT3LG METTL4 BRWD1 TMEM243 IGF1R PAM BCL9L ZNF107 JAK3 TAF15 S100A6 ARHGAP45 LINS1 PPP1R12A RPL24 PDXDC1 RPL3 NUP88 DNASE1 CYLD SLC7A6OS NT5C3A VSIG1 SAMD9 DCAF10 KLHL22 ST8SIA1 NHERF1 FLNA CYB561D1 EPHX2 BTN3A2 MSL2 CRIP1 RASGRP2 LRIG1 ZHX2 GSDMB CDC42EP3 C1RL PRKDC GMCL1 PDSS2 RNGTT VWA8 TRIM73 GARRE1 ADAM19 GBP2 TASOR N4BP2L2 DLG1 CCDC191 WNK1 SERGEF TCF7 XPC PRKCH SEPTIN9 NKTR GPBP1 PGGHG TNIK RSBN1 CCDC39 FIRRM PALS2 SGTB MT-CO3 SYNE2 CPSF6 ICAM2 PDCD4 TMEM209 TRAF3IP3 ECHDC2 KAT2B COX20 SARAF B2M KLHL28 PPP3CC TNFAIP8 RPL13 RPS28 NPAT TMSB10 NSA2 GOLGA8B OPTN ZRANB2 RBM26 ZNF737 RPL17 GPS2 RPL26 PRKAR1B KIAA0586 P2RY10 SULT2B1 EML4 ZNF766 TNFRSF25 TSC22D1 CCDC7 TRIM22 ANKRD55 EPC1 SIGIRR RPL34 PACS1 OPRM1 EEF2 C11orf65 DUOX1 ISG20 DYM TGOLN2 DGKA G3BP2 MTFR1 MDFIC MAML2 PRPF38A PTPRA OXCT1 PIK3IP1 IGFBP7 SPATA13 RPL7A ZSWIM5 EEF1B2 SH3BP5 LPXN MT-CO2 RETREG3 RIC3 TMEM71 TAFA1 CA6 APBA2 USP16 TLK1 MIA2 ALG6 AP3M2 MGP SERF2 DEF6 TESPA1 ZRANB3 LRBA CEBPZOS JAK1 RPS27A CBLB TAF1D TSPAN18 TNFSF10 TPR RABL3 ADIRF ZNF302 PTPRK NACA PPM1K PPP1R13B BCL2 RPL35A BRD9 STT3B RETREG1 PSMB8 OGT FAM217A DUSP16 TASOR2 MT-ND4 ELAPOR2 TRPC1 PPHLN1 STRADB CERS5 ZNF638 XRCC5 AKT3 FUBP1 TIA1 ACAP1 CCND3 SLAMF1 PARP15 EYS CYTIP ABLIM1 RCAN3 AKNA ATP8A1 RPS14 INPP4A ANKRD46 ZNF385D HDAC4 TMEM204 ANKH RHD NUDCD1 DDX50 CAMK4 USP3 ODF2L AFAP1 MARCHF6 CLYBL CREBRF PSMB9 CMTM8 TOM1L1 EVL TMX4 KIF3A ACTN1 SERBP1 NMT2 LRCH3 RPS6 ITGAL S1PR1 CLCN3 KAT6B RPL10A EDAR ADAMTS17 CRYBG1 CCDC69 CNST URGCP YLPM1 XRRA1 ITM2B RBMS1 SYNJ2BP CDC37L1 CASP8AP2 MT-ND6 NOL7 KLF13 KTN1 CCDC66 HAGH ZNF213 CRBN HLA-F PFKP ESYT2 THEMIS JADE2 RPL29 AGBL5 RPS12 REST LARS1 TC2N PAICS HNRNPU SRSF5 WDR89 DGKE RPP38 STN1 CCR7 TAF3 STK17A MAN1A2 NCOR2 GATA3 SUPT5H PDE7A ABCA5 RNF125 MICAL3 CDC42SE1 ZNF567 CALD1 MT-ATP6 ZNF81 PGAP1 FAAH2 TENM1 FAM169A RPS23 NDFIP1 CCNH NOP58 BLTP1 SCAI GLS EDEM3 GSTK1 MYH11 TRMT10B CD3D ZC3H12D PLEKHA1 BBIP1 RNF144A SLC25A53 CSPP1 NSD3 GCFC2 P2RY8 SLAIN1 FBXL17 STK17B GOLGA8A PPP2R5C C21orf91 TMC8 TSGA10 RASSF5 SRSF10 HLA-E BTN3A3 SUB1 L3MBTL3 ARL4C ZNF253 TMEM179B DYRK2 SKAP1 FHIT NONO CLN5 CDHR3 LANCL1 RPS3 BTD BTN3A1 RPL14 RALGAPA1 NCBP1 SLC16A4 FLOT2 RPS13 CCDC88C RASGRP1 MBD5 NOSIP C1orf56 FYB1 ZNF506 ECE1 CD5 RBL1 NGLY1 INTS6 SLAMF6 ADTRP XYLT1 FBXW7 ADARB1 MT-ND1 DOCK10 CFAP36 KIF2A ADSS2 TTC39C IFITM1 TARS3 HLA-C KLF2 LIMD2 CDIN1 CD247 CDC42 ITPR1 ADAM23 SUSD4 CDC14A GTPBP10 RNF43 LSM4 RPL39 STAT5B RAC2 HIVEP1 SVIL PMPCB ATP2B4 MPHOSPH8 BBX TNFRSF10A UCP2 RPL7 TSPAN14 SRP14 GIMAP7 BICRAL CYFIP2 CNOT2 SEC22C PNN PJA2 CEP135 DZIP3 FOXJ3 RAB11A RASGRF2 KANK1 RNF157 RPS27 TBC1D32 ATP11B ZNF101 TMC6 PPP1CC SLC16A7 ARK2N PAQR8 MLLT6 SLC30A7 ELP4 ERAP1 FBXO21 BCR PPP4R2 ZNF862 ZBTB25 KLHL3 MSI2 TOMM7 CDKL1 PA2G4 ASXL1 GPR18 SNTB1 PBXIP1 PHF3 CHMP7 XKR6 RNF38 ZMYND11 SH3YL1 LPIN2 NAA16 SLC39A10 ERAP2 KYAT1 UQCC6 TRABD2A IFT80 CDC42SE2 LY9 NELL2 IL2RA EHBP1 HBB FXR1 GALT TMEM116 PRP4K KPNA5 PHF14 EIF4A2 CD7 EVA1C ZCCHC7 NUDCD3 RESF1 BCKDHB TAB2 HERC6 EML2 TOM1L2 TBL1X ZNF626 GUK1 HELB CASD1 FUT8 SLFN5 SUCLG2 OTUD4 SHLD1 RPS15 RNF126 GPR174 STIM1 PCSK7 AKAP7 PHF10 SHISAL2A PCED1B RUNX2 UPF3A CHD3 IL21R RPL6 SERINC5 PTPRC PARP8 CEP120 PKIA RPL23A RASA1 AMMECR1 RPL35 ARL6IP5 TCP11L2 BCL11B TTC14 ANGPT2 SPDYE2 ZNF544 COL10A1 AGO2 NLRC3 HDAC7 NAP1L1 RPSA THOC3 H1-10 FAU TAP1 FNBP4 RPLP1 ENOSF1 NAA38 UBE2D2 CD6 ARHGAP15 DDX6 SPTAN1 SESN3 SFMBT1 BBS9 NT5DC1 VPS51 TMEM63A XPO5 RACK1 FOXP1 DOCK9 MAP3K4 GRAP2 UGP2 CALM1 OFD1 SLA2 PPP1R2 STK38 RPL32 MPRIP VPS13A CRLF3 LAT SELL MGAT4A PITPNC1 AKTIP UBA52 SEC31B GRIP1 HIVEP2 MAP2K6 CXCR4 CD96 NMRK1 SETD5 LRRN3 MRNIP OGA RPS4X ALMS1 HMGN4 NMRAL1 CEBPZ RPL38 ANXA6 NBPF15 HMOX2 RPLP2 TRAF5 VAMP2 NFATC2IP EEF1D BPTF MCUB DDX23 SP140L ANKRD17 TMEM272 UBAC2 DIAPH1 ZNF573 RBMX RPL15 CRTC3 ATP10A PCGF5 TRMT13 PRRC2C
Column: 41467_2025_62964_MOESM10_ESM.xlsx-CD4-gene

Paper: PMC12375038 (part 8 of 17)
